Gene lists read by software from the paper's tables and supplementary files (Rummagene). Names were converted to human gene symbols, whatever the organism studied; row order is not kept.

Genes (2376): GP1BA, PPP1R1B, INO80B, UBALD2, AKR1C4, TPST2, SAT2, ULK1, CLIC3, NAT9, FOXA2, AHCYL2, CARHSP1, SUPT5H, TARBP2, DCXR, LPIN2, CACYBP, GTF2F1, CRTAP, TDRD6, RASSF2, RDH13, EPN2, RIPPLY2, NDUFA13, OSBPL7, ANKRD49, TSG101, TIMM13, RNF10, CCDC197, SULF1, PCSK7, LEPROT, DDX19B, SCRIB, TMOD4, INPP5F, TOM1L2, NOB1, SMPD1, IRX3, IVD, POFUT1, UXS1, DRAP1, NLRC4, TDRD1, SYNE3, OR6X1, MLF2, EIF5A, HPSE, WDFY1, RPL10L, SMARCD1, UBR4, STK10, RARS2, ABCB1, PLEKHF1, MTCH1, CLTB, CD320, ADNP2, NAXE, MS4A6A, CCNI, CLIC1, RCAN1, ECHDC1, AHCYL1, HBD, BCL2L12, CCDC190, CTNS, MAN2B2, BRPF1, LYST, PRMT5, TSHZ2, ZNF713, PEAR1, MYLK, SEMA4D, PUS1, MOB1A, TBCD, ATP1A1, MAF1, CDK19, C14orf39, IL5RA, CST3, RAB32, SLC38A10, FGF12, MCMDC2, SIPA1L2, SF3A3, IL17RD, ZBTB20, GLRX2, DAP3, FKBP11, OPA3, ACLY, NUP98, PRKCE, IRF3, MRRF, SNRPB, LZTR1, CROCC, YIPF5, YIPF2, HOXB1, CAB39, SMARCA4, TAF2, COPB1, IGLL1, PPWD1, TMEM89, ZBTB16, FAR2, AIF1, SNRPN, CARS1, RRBP1, IFT54, GNGT1, PRPF18, SLC19A1, RALY, GSC, TXLNA, FXN, PLEKHB2, DPP8, GOLT1B, WSB1, ZNF160, HDAC7, POLR2A, SLC29A1, PYCR1, EBAG9, VENTX, SPAG9, OSBP, RNF220, USP21, RRM2, COLQ, S100A8, PDCL, PINX1, BMAL1, FBXL15, CLASP1, MED25, MCM6, POGLUT3, IFT25, LRPPRC, GAS7, THAP7, LPCAT3, TOP6BL, PYHIN1, HNF1B, UBA7, COX6C, TFAP2A, CLDND1, CYFIP1, MRPS7, ST6GAL1, CELF2, METTL16, PTK2, RNASE4, DOP1B, COP1, STX11, COL6A1, PHB1, HDAC10, SC5D, MPPE1, ENO3, ADGRF3, RNF121, HDLBP, ITGB1BP1, YTHDC1, PAK1, GMPPA, RBM12, PPARD, TFIP11, DECR1, TSPAN18, POLR2I, TRIM37, CNIH3, PCDHGB6, B4GALT7, MSX1, SAMD11, BOD1, MEGF8, SNRK, ZNF415, SCRN2, SPG21, VSIG8, ADRA1B, MAP4K2, LYSMD2, LTA, HLA-DQA2, WDR59, DDX50, ARHGAP33, A1CF, DPAGT1, XTBD1, CHMP6, AKAP8L, ZNF462, FBXO11, ANKRD13D, DLG4, ZBTB34, KCNH2, ZNF25, ZNF700, CASP8, TNIP2, IK, RBM6, ZFAND1, MOB3A, FLII, CDC42EP2, DDA1, FCGR2B, YPEL1, HACD3, CCDC136, FAAP20, TEKT2, CDC73, SNAI2, ELF2, CAPRIN2, EHMT1, PLAUR, TMEM51, RAPH1, EXO5, SUZ12, CD6, CPNE3, CARD8, MANBAL, GIPC1, ERBB2, PDCD6, NFATC3, KLC1, ILDR1, UBE2Z, MMP9, AACS, PIAS2, OMA1, PTCH1, TMEM177, EPHB3, KANSL2, SUSD6, CDH23, REPIN1, SPG11, ARHGAP1, NXNL2, ZNF598, TUBGCP2, RRP1B, SNX6, CACNG6, PPT1, VPS52, ATP13A2, SDE2, TAAR1, COMT, OSER1, USP48, ASCC1, KLHL5, NF2, DCAF5, CNOT6, SLC4A8, TERF2IP, RYK, NAV2, LTBP3, DENND10, ARHGAP9, CHTF8, IMP4, WDR20, HLA-E, EFCAB12, PPP4R3B, TMEM167B, PCNT, PHYH, SARNP, PPRC1, RASSF4, BMS1, TTN, TWSG1, SPTLC1, DEXI, SRP68, DDX17, SPMAP2, ZNF652, BECN1, EML3, RPS6KA5, CHMP4B, NT5DC1, NLRP3, ARF1, TMEM208, ADAM21, PFDN5, FYB1, SLC18A1, MS4A7, ISYNA1, CCND3, BTG1, WDR46, PTGER2, CHD9, PJA2, SF3A2, BRD8, DENND6A, DOK2, ASB6, ZBTB48, MED13L, RCN3, TM2D3, MMAB, VPS50, BSCL2, XAF1, EBNA1BP2, SPTAN1, LILRB2, ACVR1B, SSBP2, PRR18, COQ10B, S1PR5, GBGT1, CEP164, RNPEP, HNRNPLL, CFAP58, CCDC28B, SLC40A1, ADGRG5, PHIP, ATG101, RAB35, IP6K1, CRY2, MED19, KCTD15, INPP5D, COA8, COMMD9, CLCN3, BRF2, ADPRS, IFI35, ZFYVE19, ARHGAP15, SERPINA1, ZNF284, FHIP1B, PELO, NKAPD1, ZNF699, ANO9, CEP85, DAB2, SZT2, SYMPK, PNPLA2, SLC25A3, CLEC7A, LILRB1, WDR35, BCAS4, GPSM1, INSR, EIF2A, GPR183, PLD3, APC2, FAM174C, RPS21, FPR1, WNK1, SPSB3, RASA1, FGD3, PRKD2, FPR2, TMEM260, CLNS1A, LRG1, CNNM1, CDC25B, IGHMBP2, CHLSN, PEX2, NSL1, CARM1, ARL2, HBE1, MYOZ3, CACNG2, JHY, SULT2B1, ARHGEF1, SLC2A4RG, KTN1, THRA, ZDHHC16, NCR3, NOP10, CLPP, PCID2, FAM120B, ARL8B, FNTB, NEIL3, JTB, UBL3, INTS15, DNAJC14, LUC7L, TRPM2, RAB1B, PTPRC, UCP3, ANKRD23, NICN1, CD34, ZDHHC7, BLOC1S6, ENC1, GPR162, SF3B1, E2F4, DHX15, PRKAA1, NCALD, HIPK2, CCR7, CTC1, BCR, TMEM154, CMTM6, RAPGEF1, ALKBH7, SP110, RSPO3, RHOT1, ZNF607, NDUFA11, MTMR3, LMTK3, ITGAL, LDLRAP1, ADA, RAB21, FFAR1, ZNF688, MBD3, RANGAP1, LPP, SLC35A5, FAM111A, GIT1, DSCAM, PDE4C, AKR1C8, MYLIP, OPTN, PUM1, TSSC4, LILRA5, ADCK1, EXOC6, PPM1B, CFH, CDYL, RPP25L, CBX3, RCBTB2, CASP4, RPL4, RBM22, CTNNBL1, SYNGR1, TAP2, ICA1, C19orf25, PRR30, RNGTT, RBPMS, MKKS, STAU2, FKTN, SEC61A1, FBXW7, RNF183, REEP5, PSMD6, SLC75A1, SRM, SIGMAR1, GFRA4, HYPK, SNX19, SLC14A2, MAP1A, DDX31, TENT4B, TIRAP, PDE6G, BCLAF1, RPL22, LHX6, CD74, BTN2A1, RAI1, BRI3BP, NRBP2, PSENEN, R3HCC1, VPS26A, KANK1, SRGN, KCNG1, ASAH2B, RRAGA, POLR2F, RPS6KB2, ZNF134, EXOSC5, WNT7B, KLHL8, FCAR, HIGD2A, C12orf57, NR3C1, GNPDA1, TBC1D20, MRPL51, TMEM50B, STAT6, TOR1A, SLC37A4, ASPHD1, PLSCR3, HSD17B11, PCDHGB4, NT5C2, TXNIP, DIPK1A, DHCR7, L3MBTL2, CTAGE6, STK25, TMEM131L, HTR1E, ZNF212, NENF, SCYL3, TTYH3, GPR137, NUP155, GPATCH1, TMX4, HACL2, TMEM205, TTLL4, RNASEH2A, NKAIN3, HS1BP3, BCL9L, GHITM, AZIN1, GPSM3, SDF2, RNF6, KIF26B, SAFB2, TNFSF14, TRAPPC9, FBXO6, POMP, PARL, AARS1, HLA-DRA, GAB2, SH3BP1, PFKL, FRA10AC1, ADA2, ZFP90, CEBPZ, IFNGR1, CS, NUDT15, PGM3, CCNDBP1, GAK, KCMF1, AAAS, DHRS9, CD5, UBQLN1, LRTM1, FCRL3, MANSC1, TGFA, MCRS1, MAF, ELOA, PTP4A1, CTU1, EMC6, PARP8, TMEM135, PI4KB, INTS12, TES, SLC35A4, SNAP25, CEP20, DLST, GSE1, TRIR, P4HTM, PDC, PACS1, SH3GLB2, B3GALNT1, MRPS12, TTLL12, PPP2R2D, CASP7, MRPS9, PLOD3, GATD1, DENND1B, MRPL39, GUCD1, VSTM4, SPAG7, TMEM267, BUB3, OR4C3, ZNF32, KLHL7, BCAT2, LITAF, UBE2V1, ATP12A, CCDC127, SLC26A8, NEK8, EEF1AKMT2, NPL, SLC30A4, PTBP3, RAB5B, SMG7, BCDIN3D, MAP3K1, DUSP5, SKAP2, RTF1, SGF29, SH2D5, HCFC1R1, STAP2, PHOSPHO1, DYNC2I2, PIK3R1, MVP, PURB, DNAJB6, ACSS1, PCDHB14, MRPL32, LMTK1, STAT1, LILRB4, SAFB, MUTYH, OR1J1, RCC2, RAB42, DMTN, ITGA5, APCS, SLC25A37, IQGAP3, AP2A2, CDC16, RANBP3, CPSF4, SARAF, MSI2, NRG1, IL1RAP, TCL1B, TLR6, FAM234B, HYOU1, SHOC2, BDNF, GIMAP4, PIP5KL1, HNRNPA0, NRIP2, IER3IP1, NUP133, ADAM10, SUN5, ITM2B, HPS6, CCDC86, VARS1, SSR1, DUSP3, PPP6R3, NCSTN, IFI6, EXOC3, KRTAP10-9, SNTG2, SPRR2B, UNC119, DAGLB, ERP27, AP1B1, GRN, OSBPL9, PPIL3, PLEKHA7, RNASEH1, NFIC, SERBP1, TEAD1, SLC35A1, FAM53B, NUP210, MXD1, PWP1, DYRK2, KCTD20, CHCT1, REC8, LZTS2, TGS1, COX5A, PIGQ, UBAP1, RNASEL, SLC15A4, PRDX6, XPO1, TRANK1, SHPK, RBM14, SIN3B, UBE2H, NIBAN2, ADO, C1QBP, ZMIZ2, UBE2I, STRN4, CCDC102A, CLCNKA, KCTD12, CCDC122, BST2, MED15, TRAF2, EPHB6, GTPBP3, RNF14, PDCD4, ZFYVE26, CMAS, ATP5F1D, TNFSF10, FKBP5, SPART, SF3B4, ZNF655, STAT4, PTTG1IP, RECQL5, SLC45A1, CTLA4, TM9SF2, ZNF235, ACSM5, BRD2, REEP4, UGT2B7, RGS12, CLTA, ANXA2, MAGEL2, MLEC, EPS15, PIP4P2, UBOX5, PPP1R17, UBE2D4, ZNF22, MAPKAPK3, TMED2, PELI2, WDR18, FADD, CHRNA3, SERPINB1, FAM89A, PLPP1, CCDC89, FHL3, KLHL12, PTPRR, PURG, N4BP2, SMPD3, ZNF683, MRPS18B, VASH1, ANTXR1, NCAPD2, DACT3, RAB5C, AMDHD2, HSP90AB1, MCTP2, FAM222B, SLC39A13, GOLGA3, RPS25, NR2E1, LCLAT1, COPA, HDDC2, ZC3H7A, CCL24, CPM, GGA3, CYB561, UPF2, TMUB1, ABL1, MCM7, UBE2Q2, MPC1, PARN, TIMM23, HNRNPDL, SEC14L1, SMAD4, VPS29, CD37, DCUN1D4, C5AR1, PANK2, CARD11, SF3B6, TNNI2, ARFIP1, SYTL2, LPAR2, RPL5, YPEL2, ACAD9, POGK, ANK3, SERPINE1, TLE2, BRMS1, ALDOB, ADRA1D, FLOT2, SIGLEC8, RILPL2, PDCL3, IKZF2, HACD2, TAB2, LFNG, NBN, SLAIN1, TSPO, DDX19A, DNAJC15, MRPS16, CARMIL3, FBXL6, SLC23A1, OAT, UBQLN3, LNPK, IPO11, PTPN5, CYB5B, APEX1, FGL2, MMP15, SLC20A1, PHF2, LCOR, TRDMT1, BAP1, BNIPL, SPC24, MEF2C, IL18, NAP1L1, SOCS4, ERAL1, ADHFE1, HIGD1B, ARHGAP11A, UGT2B28, UGGT1, RTRAF, FAM20C, EIF5B, ALKBH5, MAPK1, YY1AP1, CNPY3, GPX4, CAGE1, KARS1, ZNF586, ZKSCAN2, NOA1, ADGRE3, FGFRL1, BNIP3L, NAPEPLD, AQR, ANXA1, PPTC7, KCNQ3, ECHS1, WTAP, DRG2, SPATA4, PSORS1C1, PECAM1, PHGDH, PMPCB, BORCS7, NLRX1, FHOD1, ATP13A1, EIF3B, PAIP1, ANKRD13A, GNA13, FSD1, SCYL1, NUAK2, ALOX15, DHRS3, RETREG1, PAOX, RNF4, GTF3A, NUTF2, GLIPR1, YIPF4, SLC2A3, AP1M1, PPP4R1, ROGDI, LDAF1, SRRT, NPEPPS, RPL8, RTKN, MTCL2, DEF8, ZNF565, GIT2, GOLPH3, CD276, KIAA0319L, DCAF11, HLX, EHMT2, SGSH, MIB2, PM20D2, CAVIN2, CD53, DDB1, SEC24B, MIDN, SNX29, MYOF, IGSF9B, ZNF138, TIMM22, RNF157, LSM10, GMPR2, PISD, WAC, MOGAT1, SOFU1, IMPDH2, C2CD2, AFAP1, MFN2, CLK2, PARVB, GLIS3, NUDC, KYAT1, CARMIL1, NCF4, SLC2A6, GRSF1, IRF2BP1, MEF2B, ZNF875, PLK1, TRMT1L, ATPAF1, PLEKHM2, TGFBR2, RPS15A, POLR1C, LRWD1, RSRP1, HEATR3, GABBR1, WDR25, ARHGEF11, MTSS1, EXOSC10, CNFN, UBXN10, HLA-DPB1, ORAI1, ZBTB25, NDUFB10, IDO1, PAXIP1, OR11G2, EIF2B4, PROCR, FAM120A, CDC42EP4, TSPAN5, ZNF629, GPBP1, TTC16, RAB27A, PBX1, HNRNPK, FKBP1B, RBL2, CPT1A, SLC2A8, VNN2, NSUN5, C1QTNF1, GMFB, RBM4B, TRABD, ATP1B2, SEMA6B, FEZ1, RNF123, METRNL, GPBP1L1, PCTP, MRPS27, G3BP2, YWHAB, ARHGAP25, TOR1AIP1, HEMGN, KLHL22, CMSS1, TYK2, TMCC3, MSL2, ALG8, KLF2, GPAT4, WARS1, DIPK2A, E2F2, IL21R, APPL2, FAM167B, FGA, RPS13, TRIM36, U2AF2, MTX2, ANKRD10, SRPK1, RDH14, PRAME, DUSP22, LIN54, PRAM1, ZNF362, ERBB3, SLBP, OSBPL5, BID, DUSP11, RAVER1, QRICH1, NR2C1, CD300C, ASCL2, ZNF830, MMP2, ARL5A, CHD3, NDUFAF3, MMRN1, VPS4B, FEM1A, DTX2, VPS35, NSMF, CCNF, ATOH8, TAOK2, SND1, SOX8, CARD9, RNF41, TMEM165, POLR3C, PKM, SNRNP40, HMGCL, ZBTB4, ALDH8A1, DIMT1, GJA9, SRFBP1, GPR179, UNC13D, SPPL2A, SCARA5, ALDOA, NQO2, DCAF1, TRPT1, TRPM7, NPRL3, SP140, RAB5IF, USP4, MEIS2, ARL2BP, ATG2B, CLEC16A, AP2B1, ABHD5, GRAP, CBFA2T3, N4BP2L1, SARS2, RASSF5, RBM12B, KCNMB1, ACTR5, MTO1, LMAN2L, KLF6, CD68, MTAP, SPEM2, CSNK1E, ASCC2, ADRA1A, NRIP1, NIN, DUSP12, DDX24, RORB, TUBA4A, EIF4A2, FAM170B, MRPL37, SLC25A1, APMAP, INKA2, SRP72, CRYZL1, REPS1, SRGAP2, TSTD2, TXNRD2, ATP5PF, UMPS, MRPS31, DNM2, BRI3, GBF1, B4GALT4, TMCO1, ENPP1, TIPRL, PPCS, LSS, NPM3, VPS4A, LYN, DST, TTLL3, SIRPB1, STX3, CHD6, ZBED5, ALPK1, KATNAL1, C5orf15, SLC35D2, TEX55, TRAPPC8, PPFIA1, HILPDA, PHAX, MEN1, DPP9, OCIAD1, ZNF589, FLCN, KLHDC3, ANXA6, TMEM109, FOXN3, CGGBP1, FRAT1, PIH1D1, GPS1, INPPL1, LSP1, RPL19, TMEM230, AMD1, HIRIP3, ACAA1, PEX26, NEDD4L, SRC, MADD, SCARB2, SLC49A4, CNPY4, ZNF483, BAX, PDCD2L, CLK1, EPN1, EIF5, EMILIN2, VKORC1L1, HLA-F, UBE2C, ANKRD12, NEDD9, SIL1, H3-3B, NSUN7, MCOLN1, ZNF410, CHST1, TPP2, ANKS1B, IKBIP, LEMD3, RBM39, C1GALT1, RPLP0, CD55, AGTPBP1, AP1G2, LUC7L2, VPREB1, GNAT1, SRP54, ETS1, AP2S1, FAHD1, ATRAID, INCENP, INTS11, PAXBP1, FLT3LG, ATG14, WDR5, ME2, ARPC4, DCPH1, PIK3CB, ANTXR2, ZDHHC1, TPD52L3, ENTR1, ELOF1, ZZZ3, YME1L1, SBK1, KCTD2, PPP1CC, SNX25, BRINP2, CDK6, STARD7, CKAP4, NME1-NME2, SLC44A1, WASF2, BCL11A, TBC1D22B, CA2, SEMA4B, PLAG1, DMWD, PITX2, EVI5L, KLHDC4, DYNLRB2, MRPL20, SUMF2, TAGAP, ZNF431, GSG1, COASY, BLOC1S1, PNISR, MIA2, STX4, SLITRK5, TFB2M, DDX51, OR2G3, FNBP1L, CYTH1, CRMP1, PRKAG2, RPL15, PTPA, PILRA, STX5, SLC39A10, YIF1B, ATP11B, FAM162A, CIMAP3, SNRPB2, GNG11, SIRT1, AHCY, CRK, ZNF653, RAB3GAP1, COPS7B, POLR3A, GOSR1, SLX4, SPECC1L, HYCC2, NVL, MEP1A, GPR146, ANAPC7, ZHX2, UBE2J2, DNM3, PGM5, TRAM1, PSMB6, THBS1, ARHGAP30, SLC35E1, CD248, CCDC186, EIF2AK4, LIG3, PARP10, CSRP1, JUP, ARFGAP1, BCL6, NUBP1, CUL5, DNMT3L, SURF4, MFSD1, ASTL, NUDCD3, ZCCHC24, GOLIM4, ZNF486, CD3E, RARB, IL37, JAK3, DUSP6, MMP25, NCOA4, DYNLRB1, ZNF296, FOXP1, VPS18, HBP1, ZC3H3, DMAP1, SETD1A, TUBG2, SCAMP1, CTSC, SAP30L, PAK4, NDUFA12, FYN, ERAP1, TCF20, ZNF358, TPPP3, TANK, XPR1, DNHD1, TRIM44, CD300LF, TELO2, HMGXB4, NEU1, MRPL46, RNF7, DENND6B, DNAJA2, SLC22A17, ALDOC, CDH20, ACCS, SLC25A28, RBCK1, TMEM94, VEZF1, SORCS3, DNAJB14, CZIB, BROX, SMCHD1, FIBP, DIAPH1, ASB2, PDS5B, JADE1, SRRM2, TTYH2, IQGAP2, CCDC17, ACSL3, FTH1, UBE2O, ITGAM, NCOR2, CLDN15, TMEM184C, TMEM100, NR1D1, PODN, ELF1, USP25, CASZ1, PTGR2, PDXK, TEX261, ZNF524, MRPS18C, SUCLA2, SPOCD1, HAUS2, SMPD4, THAP11, PHKG2, ORMDL1, IDH1, TMEM138, ANKRD9, AXIN1, CXXC1, HIC2, PDE9A, ABHD14B, CD19, ALG9, SERPINA9, NFE2L2, SENP2, KDM2B, METTL26, VSIR, TBC1D15, STK33, EEF1G, PAFAH1B3, GAPDH, ERMAP, NUDT2, RPIA, ACAP2, NOTCH1, DHODH, ZNF791, HAGHL, NBPF1, FZD1, FBP1, PPP2CA, FOS, RAC2, DGAT1, NHP2, FBXO41, DCDC1, UBN1, CRLF3, CD44, ANGEL2, KCNMA1, ALKBH6, SPAM1, ADAMTSL4, GPR161, LANCL2, ATG3, KANSL1, CENPA, GEMIN4, KLRC4, NUMB, PTPN22, FDX2, FANCA, ITPRIPL1, TRIM28, SFMBT2, SGTA, TSC1, CNOT11, LDHA, MIS12, TRIM60, AP3B1, C1orf122, ERI3, C1RL, NCK1, CDKN2D, HARBI1, MEF2D, KRTAP20-2, TSPAN13, KRT23, EIF4G2, WFS1, TENT2, TRAPPC6B, UBE2D3, INPP1, IFIH1, PNPLA8, COA1, DCAF7, DLC1, DYSF, SNU13, SLC2A1, DUSP26, USP5, SIDT2, RSPO2, B4GALT3, GPR137B, DMGDH, MARCKSL1, ITPR3, CRAMP1, TNFRSF10B, DAND5, EIF4A3, CCDC149, EDEM1, PITPNM2, H1-2, SLFN11, ENG, PHC2, ACSS2, CEP170, PIAS1, BAZ1A, SIRT5, ZNF550, DPH5, RAB24, CD163L1, PEDS1, ZNF394, SPOUT1, CCS, PID1, SETD5, ACTR6, CYFIP2, CD4, TEF, IL10RB, FAM53C, SARM1, TGFB1I1, LBH, MRPS15, ZFHX3, ACIN1, CCDC106, SMURF2, MAD2L2, MAP2K5, SEMA6A, TRAP1, EEIG1, SLC43A2, PIGY, RGS19, FBL, AHDC1, ARL1, ACADVL, LCK, BTF3, DFFA, FAXDC2, IFIT1B, MNT, GBP4, PI16, AKAP3, TRERF1, EP400, ZNF277, CRCP, TGM2, SRA1, HDGF, GOT2, LYRM1, TRMT1, ADGRE1, LAT, RNF185, CMKLR2, POLR1H, NOTCH2, HSH2D, HAPLN3, ILRUN, FRY, TIAM1, MACO1, NABP1, HMCES, HMGN4, RUNX3, CYP20A1, FYCO1, ELMO2, OAS1, TBC1D8, EEF2K, TIPE1, PLEKHA2, SYPL1, WDR1, FAM117B, E4F1, SRF, MAEA, PPP5C, WDR12, CCT3, MAP4K4, FEZ2, TRIM31, ATM, RAMP2, STATH, CELA2B, H3C11, ID2, MRPL42, CD200, IFIT2, HRAS, STOML1, SYNJ2, SMYD4, CD52, SMOX, SRPRA, NDEL1, ACBD3, S100A9, MAP1B, LEPROTL1, VMA22, AATF, EDEM3, LMBRD1, MICOS10, TMEM14B, SH3BP5, TM7SF3, RALGDS, NUP62, EXOC1, TNS3, FABP2, ABCF1, FIP1L1, LUC7L3, SAMD14, LY9, MYH4, EDC4, RAB8B, MYH6, CCDC61, NOL11, PTCD1, RABEPK, P3H1, STK40, TCEA2, SLC25A20, RAB3IL1, IL1R2, ZNF474, CBFB, ELP6, STX6, HNRNPAB, ATP6V1B1, CTSS, IL11RA, CHMP1B, BRK1, ASB1, CCNT1, FRAT2, TRAF1, MARK2, ZNF512B, SFT2D1, EPHX3, VWA3B, SMARCB1, XPO5, RNF38, FARP2, RXYLT1, LINGO2, KHK, PITPNB, NOP58, NT5C, TAGLN, PGM2, TADA1, PDE4B, TMIGD1, IL17D, RUNDC1, E2F6, ATP6V1A, LARP1, HSD17B7, PACSIN1, GTF3C3, CD93, APTX, PRKAR1A, TNPO2, SHTN1, CCDC92, ATG9A, DEF6, HLTF, DDRGK1, PITRM1, KCTD21, GALNT4, NLRP12, PHKG1, SIGLEC7, GPATCH4, CCL19, MEAF6, ZNF776, TRIM54, CAPN3, GOLGA7, ADAP2, CXCL8, NEDD4, CHST3, H2AC6, HTATIP2, RBM42, DPP7, CNNM3, SALL3, B3GLCT, ZC3H11D, SYT7, TSPAN15, KYAT3, TAFA4, EFNB2, KAT6A, ERCC3, VMP1, IKZF1, TIPARP, EMP3, CIPC, MX2, TMEM14C, COPE, EP300, FUOM, ZC3H18, HCST, OTUB1, PRM3, HOXC6, RUVBL1, CTSK, HMGCR, MED28, EIF3I, RTN4, LRRC25, ZBTB45, LYPD2, TAF6L, PSMA6, IKBKB, AAMP, NCOA3, MBNL1, OR10W1, ATG12, ALDH4A1, TTC17, TTR, LTC4S, LY6H, KXD1, SKI, SLC7A5, ATP5MJ, TSPYL1, GATAD2A, DAPP1, ANKZF1, PIK3CA, MAT2B, MMADHC, MAP1LC3B, PRCP, NCKIPSD, YEATS4, TGIF2, PLCH2, ABHD8, PRF1, TSPAN4, KRT83, TMEM120A, PDE8A, COX5B, MCUR1, ST3GAL5, USP10, MRPL38, LATS2, ABTB3, ZNF493, NLRP8, NSMCE1, CFAP410, ZMYND19, NCOA7, FBXW5, NGF, COCH, AGO1, TCF25, RNF216, ERP44, NUDT14, CDH2, AMT, BBS1, IPO5, UBTF, UQCR10, RNLS, DIDO1, KRT72, PSMD4, IDUA, MIEF1, TLE5, MCFD2, WDHD1, RAB4B, GPR155, PTPN2, HES6, ATXN2L, WDR6, NOXO1, TPM2, MORN2, IL22RA2, SERPINI1, NR4A3, GPN2, CAPZA2, RGMA, N4BP1, CTSB, RASSF1, LYL1, XRN1, MIS18BP1, ATP5ME, FOXN2, DDX21, FAM120AOS, ATP2B4, SLAMF6, ABCA4, MTHFR, RALA, STEAP4, COPG1, ZNF514, CCL23, MLYCD, HMG20B, JAK1, ARID5B, CSE1L, AARS2, SLC66A3, RNF114, GRM3, ZNF473, KDM3B, CD2BP2, BTG2, TENM2, NUDT3, AURKAIP1, ABCF2, NAMPT, PSAT1, PLEKHM1, STRBP, SH3RF3, UBXN6, UROS, DOLPP1, YARS1, GSDMA, PRKDC, H2AZ1, PCNX3, ZNHIT1, RPL13A, JOSD1, SIX4, DGAT2, DNMT1, DMAC2L, PRDX3, TMEM18, PTGDR, MAPRE2, RPRD2, TSHZ1, TMPRSS3, ZNHIT3, CNOT8, RER1, TRIB1, RCN2, PALM2AKAP2, EPHB2, PPBP, CILP, CEBPE, ZNF641, FCMR, NUP93, D2HGDH, FCGBP, MT1X, CNBP, GBA2, ITGB7, CHD4, SORL1, SP3, ITGB2, RNF135, FAM24B, SEPTIN4, UQCRC1, NOP53, PTCRA, PERM1, TSPAN1, XPO7, MRFAP1L1, FAM110A, ST6GALNAC4, MINDY3, CARMIL2, PAQR4, B3GALT1, NFXL1, STK16, AKT1, TESK1, TLR10, EIF3F, PRSS33, SLC9A1, SLC22A4, CEP350, ATP6V0E1, IFT57, HSD11B1L, KATNB1, CUEDC2, CCDC33, IFNW1, APAF1, FUT8, CENPB, STRN3, TIMP2, SLC66A2, NSF, PA2G4, RIN3, FASTKD3, RHOC, ELOVL7, PLXNC1, RABAC1, WBP2, LARP4, ADGRG1, CALHM1, CAMK2B, EEF1D, YIF1A, CHCHD7, LDLR, EVC, GAA, SDF4, POLG, RARA, PCNX2, ACACA, PPP6R1, CRYGA, FBXW9, ZNF136, RO60, PPP1CB, SEC31A, BRCA1, NELFE, NEXN, CDAN1, PTPN6, DCTN3, PNPT1, SNRPC, DCLRE1C, CREBRF, CATSPER2, PLXNB2, PDXP, TRAF3IP2, KRT86, GLG1, IVNS1ABP, BCKDK, RIN2, TOMM40, PTGDR2, MME, BNIP2, SETBP1, MED16, MPC2, RPLP1, UBE3A, HSPA4, SPNS1, IL1RN, ARHGAP17, LRP6, ZNF580, SHOX2, PGLYRP4, ANKRD37, SLC9D1, ANKHD1, VAC14, MTPN, MAP3K7, TMEM39A, C14orf93, VPS13B, PUM2, CHCHD2, ACACB, STAMBPL1, SLC25A42, ZNF485, UACA, MVB12A, STXBP5, ZNF14, RPLP2, RHBDD1, PLEKHA1, FAM193A, CHCHD10, RPUSD4, AOC2, ZNF787, MTARC1, PIK3R4, CNIH1, CCR2, EXTL2, SPDYA, MYO1G, INTS9, TRIM22, ABHD6, EDN1, TMEM123, TCERG1, HGS, TXNL4B, DENND3, DCTN2, ARF4, CYP2S1, PCDHB9, P2RX5, CLIP3, SELENON, ABCC4, EMC8, S100PBP, NME4, PFN1, MRPS17, CCDC9B, ATOX1, NSD1, MCM3AP, SDCBP, GTF3C2, VDAC1, RNPS1, PPME1, TRAPPC2L, CAMK1, PDSS1, PHF20L1, COLGALT1, CTRC, RSPH3, TNFRSF1B, SERP1, CUL4A, RGS2, GZMK, FARP1, ZDHHC5, THG1L, UGP2, FAR1, LONP1, NUDT16, CAMK2A, ZCCHC7, CCL15, CD163, ARPC5, FZD7, AKTIP, SIPA1, SETD1B, ADISSP, AIPL1, GRB14, DYM, HNRNPUL1, ATP5MF, CASP3, UBA3, ARL6IP5, BCAM, TRIB3, EFTUD2, FKBP4, COX18, USP7, SCAMP2, TEAD2, JAKMIP1, TNFSF13B, PPIP5K1, TPM4, SLC35E3, RESF1, INTS1, TMEM87A, HECTD3, MYL9, LAMA5, CCDC34, TTC31, YY1, MUC20, SGCA, UNG, ESS2, KIAA0930, RSRC1, ZFR2, BCL2L14, TTC3, ANKRA2, INSC, PLEKHG7, CNMD, GGPS1, PTCD2, JUN, SLC45A4, PDLIM1, MKNK2, ZNF2, MED11, EPPIN, LGALS12, DNAJC17, DCTD, OSBPL6, KIAA0513, BATF, ANKMY1, NTN1, SYVN1, TMED10, CCDC12, LTAP1, SCRN1, CDKN1B, INKA1, COQ6, DHRS7, BRWD1, ZNF585A, PUF60, MYOG, TMEM9B, CBLB, NAV3, SELL, RASSF7, ANAPC5, ABHD2, CLOCK, PFKFB3, HPS1, CRACD, PTPN23, APOL2, LAMP1, BEST1, CTSL, C6orf62, GZMA, ERCC1, PDCD10, EID2B, TENT5C, ZNF627, MNDA
Column: pone.0198874.s002.xlsx-Sheet1-Symbol
Caption: levels in whole blood. A full list of differentially expressed genes is provided in **S1 Table**  List of differentially expressed genes.(XLSX)  Click here for additional data file

Paper: PMC6016933
